Paper: PMC5756814
Source: Rummagene, which extracts columns of genes from supplementary tables. Genes are given as human symbols even where the study used another organism, and not in the table's order.

Column: inj-1732774-387.nxml--Gene_name
Caption: were not significantly different in the DDO group, or they showed a slight increase (**Table 2**)  Selected results showing the upregulation and downregulation of gene expression in functional pathway-related gene expression profilesBOOInhibin alphaIL1ACDKN1AZFP162ETS1VEGFACatenin (cadherin associated protein), beta 1ADRM1COL1A1CDH3ITGA6ADAM10THBS4Chemokine (C-X-C motif) ligand 2CCL4CCL3PIRBCCL5CXCL9CXCL10CCL2CCR5CXCL14CSF2RB1STAT5BMatrix extracellular phosphoglycoprotein with ASARM motif (bone)BGNFN1COL12A1TGFB1ITGB4MMP12MMP7MMP13MMP8Chemokine (C-C motif) ligand 4MCPT6Lipocalin 2MDKPTK2NCF1EDN1ANGPT1CASP3F2RENTPD1
Genes (36): ADAM10 ADRM1 ANGPT1 BGN CASP3 CCL2 CCL3 CCL4 CCL5 CCR5 CDH3 CDKN1A COL12A1 COL1A1 CXCL10 CXCL14 CXCL9 EDN1 ENTPD1 ETS1 F2R FN1 IL1A ITGA6 ITGB4 MDK MMP12 MMP13 MMP7 MMP8 NCF1 PTK2 STAT5B TGFB1 THBS4 VEGFA
